Paper: PMC12614295
Gene lists read by software from the paper's tables and supplementary files (Rummagene). Names were converted to human gene symbols, whatever the organism studied; row order is not kept.

Column: JNC-169-0.nxml-TABLE_1-Transporter
Genes (5): SLC16A7 SLC2A1 SLC2A2 SLC2A3 SLC2A4

Column: JNC-169-0.nxml-TABLE_1-Gene
Genes (8): SLC16A1 SLC16A3 SLC16A7 SLC16A8 SLC2A1 SLC2A2 SLC2A3 SLC2A4
